Paper: PMC12042467
Source: Rummagene, which extracts columns of genes from supplementary tables. Genes are given as human symbols even where the study used another organism, and not in the table's order.

Column: 13567_2025_Article_1529.nxml-Table_1-Gene
Genes (18): SLC2A1, UQCR10, AXIN2, CCL2, TIMM17A, NDUFS6, ENO1, HK2, ATP5MF, CTNNB1, NDUFA11, LDHA, IL6, UQCR11, FZD2, COX6A1, HPRT1, COX5A
